Source: Rummagene, which extracts columns of genes from supplementary tables. Genes are given as human symbols even where the study used another organism, and not in the table's order.

Genes (20): BEST1, PROM1, GUCA1A, PRPH2, CERKL, CNGB3, PAX6, C1QTNF5, RP1L1, PDE6H, KCNV2, CNNM4, CRX, TYR, RDH12, GUCY2D, ABCA4, CRB1, ABCC6, CACNA1F
Column: v1.xml-Table_1-Gene

Paper: PMC13512636
